Source: Rummagene, which extracts columns of genes from supplementary tables. Genes are given as human symbols even where the study used another organism, and not in the table's order.

Genes (7): CYP1A2, CYP2B6, CYP2C19, CYP2C8, CYP2C9, CYP2D6, CYP3A4
Column: 41598_2025_Article_33332.nxml-Table_2-CYP_enzymes; 41598_2025_33332_MOESM1_ESM.docx-0-Phase_I_enzyme

Genes (6): ABCB11, ABCB4, ABCG2, SLC10A1, SLC22A7, SLCO1B1
Column: 41598_2025_Article_33332.nxml-Table_2-Transporters

Paper: PMC12835129
